Paper: PMC9796100
Gene lists read by software from the paper's tables and supplementary files (Rummagene). Names were converted to human gene symbols, whatever the organism studied; row order is not kept.

Column: BIOF-48-1089.nxml--Protein
Caption: significant correlations between the analyzed molecules in both H and OP bone specimens (Table **3**)  Pearson's correlations in histological stainingCOL1A2DCNOCNOPNBSP‐2ONTGF‐β
Genes (6): BGLAP COL1A1 COL1A2 DCN SPARC SPP1

Column: BIOF-48-1089.nxml--H_bone
Caption: significant correlations between the analyzed molecules in both H and OP bone specimens (Table **3**)  Pearson's correlations in histological stainingCOL1A2DCNOCNOPNBSP‐2ONTGF‐β
Genes (5): BGLAP COL1A2 DCN SPARC SPP1
